Paper: PMC13657303
Source: Rummagene, which extracts columns of genes from supplementary tables. Genes are given as human symbols even where the study used another organism, and not in the table's order.

Column: pone.0359788.s010.docx-0-Item1
Genes (20): CASP3 CLDN4 CTH GCLC GLS GLUD1 GOT1 GPX1 GPX2 GPX4 GSR GSS GSTA1 OPLAH SDHA SLC6A19 SLC7A8 SOD1 TJP1 TJP2
